Paper: PMC5399173
Source: Rummagene, which extracts columns of genes from supplementary tables. Genes are given as human symbols even where the study used another organism, and not in the table's order.

Column: oncsis201651x1.docx-3-Gene_symbol
Caption: Click here for additional data file
Genes (145): NT5C2 ANGPT1 MYC CALM1 GADD45A FGF10 TCL1B PPP2R5C NGF PPP2R5E BUB3 SRC PMS2 GNG5 MAPK11 MNAT1 GNAI3 RAPGEF3 PRKD1 ACTN1 VEGFA PDGFRB PRKDC FGF12 CDH2 JAK1 POLB EFNA2 CSF1R ITGA9 JAM3 MAD1L1 CD58 ITGA4 ARAP3 ICOS RBL1 NT5C3A VEGFB SFN IGF1 COL11A1 FLT4 IL2RB FGFR2 PPP2R2A FGF1 PTEN ITGB8 PRLR ID1 SPN F2R RAPGEF5 TEK PIK3CG MLH3 NFASC PKN2 POLR1C SIPA1 RALA SMAD4 PAK6 PTPRC SIPA1L1 HSP90AA1 ICAM3 CCND3 CHUK MPZL1 CCND2 MAPK12 MCM4 COL5A1 SGK3 NRAS DCTD NTNG1 SELE KDR POLR1F PLCE1 ARAP1 TIGIT PDGFA PTPRM VEGFC POLL PPP2R5D CSF3R HSP90AB1 TIAM1 SKP2 DPYD LRRC4 HLA-DOB CD6 HLA-DPB1 AKT1 BUB1B TGFB3 PLCG1 COL4A3 NCAM1 ICAM2 SMC3 NCAM2 PDGFD RAF1 PPP2R2D FN1 IL6R LAT FGF5 SMAD3 RAB5A FGF2 XPC SELPLG NLGN4X RPA3 PLA2G4D FGFR1 CLDN3 RAC1 CD226 GNG12 COL4A1 CDC14A CD28 ACTB CD34 RASGRP2 PRKCZ PIK3CD IKBKB COL4A6 BCL2L1 NEGR1 TYMP JAM2 EFNA5 CDC7 RAP1A

Column: oncsis201651x1.docx-5-Gene_symbol
Caption: Click here for additional data file
Genes (13): LAMB1 HSPG2 FLNB TSC2 AGRN FLNA FGF13 ITGA3 VWF ITGB4 SGK3 COL5A3 PIP5K1C

Column: oncsis201651x1.docx-7-Gene_symbol
Caption: Click here for additional data file
Genes (90): ABCC12 HMGB1 PARP2 AMT SHMT1 RRM2B CDA SLC29A3 TYMP SLC28A1 CANT1 RRM1 BCL2 PMS2 NME5 ABCC5 ENTPD1 UCK1 SLC29A1 NME7 GART TP53 UCK2 SHMT2 CTPS2 DUT UNG MTHFD1 NT5C1B EXO1 DPYD ABCC4 ATR NME1 CHEK1 NT5M PNPT1 SLC28A3 MTHFR NME6 MLH1 AK3 MTR FTCD MSH6 NT5E CHEK2 CES2 ITPA CES1 NME3 TYMS UPP2 NME4 NME2 NUDT2 UPP1 DHFR ENTPD4 PARP1 UPB1 ENTPD5 TK1 NT5C2 ENTPD3 SMUG1 SLC29A2 TXNRD1 RRM2 SLC29A4 MTHFD1L TK2 UMPS ATIC TXNRD2 DPYS ABCC11 ALDH1L1 MTHFD2 NT5C3A NT5C1A SLC28A2 MTHFS DTYMK ENTPD6 XRCC1 NT5C ATM MTFMT MSH2
